Gene lists read by software from the paper's tables and supplementary files (Rummagene). Names were converted to human gene symbols, whatever the organism studied; row order is not kept.

Genes (77): AANAT, ADAM10, ARCN1, ATP1A3, BLCAP, C1orf50, CA1, CCNL1, CD80, CDX1, CHIT1, CKB, CNIH4, CSF3, DDIT4L, DDX18, DNAJC9, FAM32A, FGF2, GH2, GPHN, HBB, HEBP2, HIGD1A, HIRIP3, IGF2, IL15, IL15RA, IL1R1, ITPA, JPT1, KRT2, KRT3, LECT2, LMO2, METAP1, MID1IP1, MTF1, MTRES1, MYLK, NELL2, NKX2-1, NPPA, NPPB, NTAN1, NUDT3, OSBPL6, PARP3, PFN1, PHPT1, PTGR1, RAP1B, RER1, RGS16, RHBG, RHCG, RHO, RSAD2, RTCB, RTN3, SELL, SERPINH1, SLC25A6, SLC2A1, SNRPF, SOCS5, SOCS6, SOD1, STAR, TYR, UCP2, YWHAB, YWHAE, YWHAH, YWHAQ, ZNF146, ZNF212
Column: 1471-2164-15-70-S1.xlsx-Human_homologous_proteins-Name
Caption: The predicted direct miRNA-**1**  Additional file 1In silico prediction of omy-miRNA-122 regulated mRNA targets  Click here for file

Paper: PMC3914182
